Paper: PMC10240843
Source: Rummagene, which extracts columns of genes from supplementary tables. Genes are given as human symbols even where the study used another organism, and not in the table's order.

Column: MCS006262Gar.nxml--Gene
Genes (9): PDGFRA, ROS1, PALB2, VHL, RAD50, MSH6, KRAS, TP53, TERT
